Paper: PMC8633514
Gene lists read by software from the paper's tables and supplementary files (Rummagene). Names were converted to human gene symbols, whatever the organism studied; row order is not kept.

Column: PBI-19-2488-s002.xlsx-Table_S7-Table_S7_Count_of_transposable_elements_per_pseudomolecule_in_the_B_oleracea_assembly; PBI-19-2488-s002.xlsx-Table_S8-Table_S8_Total_length_Mbp_of_transposable_elements_per_pseudomolecule_in_the_B_oleracea_assembly
Caption: contains 14 duplicated BUSCOs that collapse into single copies in the v4 assembly (Table **S1**)  Table S1 BUSCO results for B. napus v4.1 (Chalhoub et al., 2014) and the new NRGene v9 assembly. Table S2 Comparison of repeats between B. napus v4.1 and v9 assembly. Table S3 Comparison of repeats between B. napus v4.1 and v9 assembly. Table S4 Comparison of repeats between B. napus v4.1 and v9 assembly. Table S5 Top 15 enriched GO terms in the dispensable genes of B. oleracea, B. rapa, B. napus, and B. napus without synthetic lines. Table S6 Numbers of core and dispensable genes in STRING functional networks without synthetic lines. Table S7 Count of transposable elements per pseudomolecule in the B. oleracea assembly. Table S8 Total length (Mbp) of transposable elements per pseudomolecule in the B. oleracea assembly. Table S9 Total length (Mbp) of transposable elements as percentage of total pseudomolecule length in the B. oleracea assembly. Table S10 Count of transposable elements per pseudomolecule in the B. rapa assembly. Table S11 Total length (Mbp) of transposable elements per pseudomolecule in the B. rapa assembly. Table S12 Total length (bp) of transposable elements as percentage of total pseudomolecule length in the B. rapa assembly. Table S13 Comparison of models using the B. napus gene loss data. Table S14 Confusion matrix for the three XGBoost models trained on B. oleracea, B. rapa, and B. napus data. Table S15 Data used for the assembly of the three pangenomes. Table S16 RNASeq data used for the annotation of the three pangenomes  Click here for additional data file
Genes (7): C2 C3 C4A C5 C6 C7 C9
